Source: Rummagene, which extracts columns of genes from supplementary tables. Genes are given as human symbols even where the study used another organism, and not in the table's order.

Genes (17): CLCN5 CYP27B1 CYP2R1 CYP3A4 DMP1 ENPP1 FAM20C FGF23 FGFR1 GNAS INPPL1 PHEX PTH1R SLC34A1 SLC34A3 SLC9A3 VDR
Column: fendo-15-1383681.nxml-Table_3-Gene

Paper: PMC11066174
